Paper: PMC5398631
Gene lists read by software from the paper's tables and supplementary files (Rummagene). Names were converted to human gene symbols, whatever the organism studied; row order is not kept.

Column: pone.0176045.s008.xlsx-SCNAs-Supplementary_Table_2_Peak_regions_of_focal_copy_number_alteration
Caption: loss. We also identified 83 regions of significant focal copy-number alteration (FDR<0.05; Fig 1B, **S2 Table**)  Peak regions of focal copy number alteration.(A) Peak amplification regions; (B) peak deletion regions; (C) notes legend.(XLSX)  Click here for additional data file
Genes (53): AKT1 APC ARID1A BLM CASP3 CCND1 CCNE1 CCSER1 CD44 CDK6 CDKN2A CREB3L1 DIAPH2 DMD EGFR ERBB2 ERBB3 FGFR2 FHIT GATA4 GATA6 GMDS GPHN HES1 IMMP2L ITGAV KCNQ1 KIF26B KLF5 KRAS MACROD2 MAP2K2 MAP2K4 MCL1 MDM2 MYB MYC NAALADL2 PARD3B PDE4D PRKCI PRKN PTEN PTPRD PTPRN2 RBFOX1 SMAD4 SMARCA4 TCF12 TRAF2 UBE2NL VEGFA WWOX

Column: pone.0176045.s008.xlsx-SCNAs-Unnamed_6
Genes (42): ARID1A BLM CCND1 CCNE1 CD44 CDK6 CDKN2A CREB3L1 DIAPH2 DMD DSCAM EGFR ERBB2 ERBB3 FGFR2 FHIT GATA4 GATA6 IMMP2L KLF5 KRAS MACROD2 MCL1 MDM2 MGAT4C MYB MYC NAALADL2 PARD3B PDE4D PRKCI PRKN PTEN PTPRD PTPRN2 RBFOX1 SMAD4 SMARCA4 UBE2NL VEGFA WWOX ZNF217
